Paper: PMC3185407
Source: Rummagene, which extracts columns of genes from supplementary tables. Genes are given as human symbols even where the study used another organism, and not in the table's order.

Column: supp_gkr326_Supplemental_File_7.xls-Supp_File_7-TFBS3_Class
Caption: Supplementary Data
Genes (18): PBX1 TEAD1 NHLH1 SOX9 ZNF423 NR2F1 YY1 NKX3-1 POU3F1 SPIB NFKB1 MEF2A GABPA NKX2-2 SRY HINFP ZEB1 SP1

Column: supp_gkr326_Supplemental_File_8.xls-Supp_File_8-Gene_Name
Caption: Supplementary Data
Genes (152): APLP1 SFRP2 FOXG1 ANTXR1 UGT8 GRAMD2B JOSD2 NFE2L3 TALDO1 RHPN1 SPRED2 OMG PELI1 VASN ITGB5 RAB33A TSPAN2 CEMIP2 PPP1R14A SMARCD3 RACGAP1 POU3F1 CNP DDC APCDD1 SLC1A4 FAM107B PDLIM2 KLF4 SIRT2 LAPTM5 OSBPL1A FGF13 ELOVL6 RNF26 SYTL2 RAB11FIP5 REEP5 PLEKHH1 ADAMTS4 PRKCZ PTH1R FMNL3 ST3GAL2 FGFR1 BICC1 S1PR5 COL9A1 PLEKHA1 BMP7 ADIPOR1 CDC37L1 TPD52 GAS6 FRMD4B SH3GL3 ID4 SLC12A2 CMTM3 MAL CD68 SGK2 OTUD7B ETS2 CPT1A SDC1 PLXNB3 GGCT CHN2 LRIG1 PLEKHB1 F2R DBNDD2 ELOVL7 CXCL12 ARPC1B CEBPB COL5A1 NEK6 FOS PTPRD SEMA4D TCF7L1 ELK3 PLEKHG2 GSN SLC2A1 OLFML3 TGFBR2 MEST GJB1 RIMS2 ETS1 ARMCX2 MBP FA2H PIGA S100A3 TM7SF2 GPR153 PRXL2B DAB2IP ENPP2 RAP1A NFIX GRB14 VMP1 MAG ASCL1 RRAS2 PCYT2 RFFL DBN1 CCNB2 NKD1 CLDN11 BIRC2 FNTA STRN FZD2 MAP7 WNT7B PLP1 CACNB4 ACSS2 RAP2A KLHL2 IDI1 PLA2G4A MSMO1 MAST2 SLAIN1 COL26A1 CDCA5 TNNI1 AMPD2 ACTN1 NR2F1 MMP14 P3H3 TMEFF2 IGFBP4 JAM3 TIMM17A CRTAP EPS15 PALS1 CTSE GJC2 LMTK1 RAMP2 NSDHL

Column: supp_gkr326_Supplemental_File_1.xls-CSA_IOLEDd-Ensembl_Gene_ID
Caption: Supplementary Data
Genes (174): MOBP ACTN1 PLEKHB1 ETS2 PTPRD PRKCZ SEMA4D ST3GAL2 RAP1A REEP5 F2R RRM2 ELOVL7 OMG FOXG1 IER3 FGF13 MAL SCCPDH ITGB5 CPOX CEMIP2 SMARCD3 WNT7B NEK6 NR2F1 SECISBP2L CMTM3 GSN PCYT2 AMPD2 CEBPB FGFR1 CDCA5 VASN RFFL COL26A1 ADAMTS4 MAG PLA2G4A LAPTM5 DDC JAM3 P3H3 RAB11FIP5 PLEKHH1 CNP NKD1 GLRB ARPC1B TALDO1 SLC7A5 COL18A1 TMEFF2 RHPN1 BICC1 CTSE CLDN11 MBP SPRED2 S100A3 UGT8 MEST GGCT SLC2A1 RNF26 HMGCS1 CD68 PDLIM2 GJC2 CA2 FMNL3 CXCL12 MAST2 PTH1R NFE2L3 TM7SF2 PLXNB3 ADIPOR1 SH3GL3 NFIX PLPP2 MSMO1 CDC37L1 CYP51A1 IDI1 RAMP2 PLEKHG2 PPP1R14A CRTAP FOS MVD SIRT2 TGFBR2 MMP14 SYTL2 TNNI1 LRIG1 PRXL2B DBN1 FAM107B SFRP2 S1PR5 KLF4 PLP1 DHCR24 ETS1 TPD52 GAS6 TCF7L1 FA2H GAMT RAB33A COL5A1 CCNB2 SLC1A4 FRMD4B PLD4 GRAMD2B ACSS2 PLEKHA1 BMP7 EPS15 STRN DAB2IP IER5 KLF2 CHFR OSBPL1A FNTA COL9A1 PELI1 RRAS2 FZD2 SGK2 GRB14 APLP1 ID4 BIRC2 APCDD1 ENPP2 OLFML3 IGFBP4 ANTXR1 ARMCX2 ASCL1 RIMS2 ELK3 TIMM17A EML3 SLC12A2 CPT1A KLHL2 RAP2A JOSD2 MAP7 VMP1 LMTK1 TSPAN2 NCAPD2 CACNB4 PIGA RACGAP1 ELOVL6 TRIM13 SYS1 NKX6-2 GPR153 SLAIN1 SDC1 CDK18 LSS PALS1 NSDHL

Column: supp_gkr326_Supplemental_File_1.xls-IOLEDd_mapped_to_Ensembl-Human_Ensembl_Gene_ID
Caption: Supplementary Data
Genes (188): MEST IER5 TIMM17A PRXL2B ASCL1 ETS2 TM7SF2 FGFR1 CPT1A RNF26 GSN SLAIN1 EPS15 MOBP ELL2 GRAMD2B SLC1A4 RAP2A CMTM3 PTPRD OSBPL1A SFRP2 GAMT PLXNB3 CDK18 NCAPD2 PLPP2 SLC2A1 MAP7 HMGCS1 MAL ACOT1 PRKCZ COL5A1 ACTN1 NEK6 RAP1A PALS1 PELI1 CYP51A1 NKD1 TPD52 IGFBP4 LSS OLFML3 GSTO1 RACGAP1 CHFR SYTL2 CRTAP CEMIP2 APLP1 SLC12A2 TRIM13 MVD YWHAQ S100A3 GGCT BMP7 MOG FAM107B GJC2 FOXG1 PTH1R FGF13 PLD4 SH3GL3 NKX6-2 PIGA ADIPOR1 TALDO1 MAST2 CA2 IER3 CRIP2 ITGB5 GRB14 ACOT2 PLEKHB1 SPRED2 IDH1 DDC ELOVL7 TGFBR2 FZD2 KLHL2 P3H3 PDLIM2 KLF2 RAMP2 PLEKHG2 MBP CDCA5 ST3GAL2 CCNB2 RRAS2 CLDN11 FDPS CTSE RIMS2 SCCPDH NR2F1 ID4 ELK3 PPP1R14A PLEKHA1 BICC1 SDC1 S1PR5 CACNB4 PLEKHH1 PLA2G4A SYS1 ETS1 ELOVL6 NSDHL CPOX TMEFF2 MMP14 APCDD1 PCYT2 PLP1 SECISBP2L FMNL3 ADAMTS4 EML3 TCF7L1 MSMO1 ENPP2 COL9A1 SLC7A5 TNNI1 NFE2L3 STRN MAG RFFL RAB11FIP5 SMARCD3 FNTA SEMA4D VMP1 SCD RAB33A ANTXR1 LAPTM5 AMPD2 BIRC2 TMEM41B SIRT2 RRM2 DAB2IP SGK2 LASP1 RHPN1 FDFT1 ACSS2 LRIG1 RNF19B ARMCX2 CD68 VASN LMTK1 CDC37L1 GPR153 GAS6 COL18A1 DBN1 DHCR24 ARPC1B GLRB OMG JOSD2 F2R TSPAN2 REEP5 WNT7B FOS KLF4 CEBPB NFIX FA2H CNP COL26A1 CXCL12 UGT8 FRMD4B IDI1 JAM3

Column: supp_gkr326_Supplemental_File_1.xls-Genes_Not_in_Promoter_DB-Ensembl_Gene_ID
Caption: Supplementary Data
Genes (14): GSTO1 CRIP2 SCD RNF19B FDPS MOG TMEM41B FDFT1 ACOT2 IDH1 YWHAQ ACOT1 ELL2 LASP1
